Gene lists read by software from the paper's tables and supplementary files (Rummagene). Names were converted to human gene symbols, whatever the organism studied; row order is not kept.

Genes (28): AIF1, ARPC5, CCL11, CCL28, CCR3, CD2, CD4, CD83, CDKN1B, CEACAM8, CPA3, CTSW, CXCL3, DCN, EPCAM, FASLG, FGF2, GATA2, GZMK, IDO1, IL12RB2, IL2, IL6, ITGA1, KIT, LAMP2, LY6E, MS4A1
Column: 12935_2025_4161_MOESM2_ESM.pdf-0-Unnamed_0

Genes (28): AIRE, ATM, CCL13, CCL3, CCR4, CD247, CD40, CD86, CDKN1C, CENPF, CSF1, CX3CR1, CXCL5, DERL3, EPO, FCER1A, FGR, GATA3, HAVCR2, IFIT2, IL13, IL22RA1, IL7R, ITGAE, KLRB1, LAMP3, MARCO, MS4A2
Column: 12935_2025_4161_MOESM2_ESM.pdf-0-Unnamed_1

Genes (28): AKT1, BANK1, CCL14, CCL3L1, CCR5, CD27, CD40LG, CD8A, CDKN2A, CENPV, CSF1R, CXCL1, CXCL6, DGKA, EPOR, FCER2, FHIT, GLIPR2, HIF1A, IFIT3, IL13RA2, IL22RA2, IQGAP2, ITGAM, KLRC1, LCK, MCEMP1, MUC5AC
Column: 12935_2025_4161_MOESM2_ESM.pdf-0-Unnamed_2

Genes (28): ANPEP, BATF3, CCL15, CCL4, CCR6, CD274, CD44, CD8B, CDKN2B, CFC1, CST7, CXCL10, CXCL9, DMBT1, ERBB2, FCGR1A, FKBP11, GNLY, HLA-B, IFITM3, IL15, IL23A, IRF1, ITGAX, KLRD1, LIF, MET, MX1
Column: 12935_2025_4161_MOESM2_ESM.pdf-0-Unnamed_3

Genes (28): ANXA1, BCL2, CCL16, CCL5, CCR7, CD276, CD47, CDK1, CDKN2C, CHIT1, CTLA4, CXCL11, CXCR1, DUSP2, ERBB3, FCGR2A, FLT1, GPR171, HPGDS, IFNAR1, IL15RA, IL2RA, IRF2, JAK1, KLRF1, LILRA4, MGP, MYD88
Column: 12935_2025_4161_MOESM2_ESM.pdf-0-Unnamed_4

Genes (14): ACKR1, CCL18, FCGR3B, LPAR4, NCAM1, NT5E, PLD4, REG4, SELL, SPARCL1, SPP1, STMN1, TNF, TUBB
Column: 12935_2025_4161_MOESM2_ESM.pdf-1-Unnamed_0

Genes (14): ACKR3, CD160, FUT7, LPAR6, NCEH1, ORC6, PLEK, RGS1, SLC1A3, SPIB, ST3GAL4, SYK, TNFRSF13C, TXLNA
Column: 12935_2025_4161_MOESM2_ESM.pdf-1-Unnamed_1

Genes (14): ANGPT1, CD34, GCNT1, LTBR, NELL2, P2RX1, PLVAP, RGS5, SMAD3, SPON2, ST3GAL6, TBX21, TNFRSF17, UBE2C
Column: 12935_2025_4161_MOESM2_ESM.pdf-1-Unnamed_2

Genes (14): ANGPT2, CD69, GLG1, NF1, PAX5, PECAM1, PRDX4, RNF43, SOCS1, SSR4, TC2N, TEK, TNFRSF1B, VCAN
Column: 12935_2025_4161_MOESM2_ESM.pdf-1-Unnamed_3

Genes (14): APLN, CDH5, ICAM2, NKG7, PDCD1, PRF1, PROCR, RORC, SOCS2, STAT1, TCF7, TNFRSF14, TNFRSF9, VEGFA
Column: 12935_2025_4161_MOESM2_ESM.pdf-1-Unnamed_4

Genes (14): APLNR, CHST4, IFNG, NOD1, PDCD1LG2, PSMB10, RUNX3, SELE, SOCS3, STAT2, TCL1A, TNFRSF1A, TOX, VSIG4
Column: 12935_2025_4161_MOESM2_ESM.pdf-1-Unnamed_5

Genes (13): B3GNT3, COL11A1, IL17A, NOSIP, PDGFRA, PTEN, S100A9, SELP, STAT3, TFF3, TNFSF14, TP53, VSIR
Column: 12935_2025_4161_MOESM2_ESM.pdf-1-Unnamed_6

Genes (14): BACH2, COL15A1, IL33R, NOTCH1, PGA5, PTGS1, S100B, SELPLG, SOX17, STAT4, TGFB1, TRAT1, VCAM1, XBP1
Column: 12935_2025_4161_MOESM2_ESM.pdf-1-Unnamed_7

Genes (14): BST1, FAP, IL33, NOTCH2, PIK3CA, PTPRC, SAMD3, SIRPA, SOX9, STAT5B, TIGIT, TREM2, VWF, ZNF683
Column: 12935_2025_4161_MOESM2_ESM.pdf-1-Unnamed_8

Genes (5): ACKR1, CCL18, FCGR3B, LPAR4, SPP1
Column: 12935_2025_4161_MOESM2_ESM.pdf-2-Unnamed_0

Genes (5): ACKR3, CD160, FUT7, LPAR6, ST3GAL4
Column: 12935_2025_4161_MOESM2_ESM.pdf-2-Unnamed_1

Genes (5): ANGPT1, CD34, GCNT1, LTBR, ST3GAL6
Column: 12935_2025_4161_MOESM2_ESM.pdf-2-Unnamed_2

Genes (5): ANGPT2, CD69, GLG1, PECAM1, TEK
Column: 12935_2025_4161_MOESM2_ESM.pdf-2-Unnamed_3

Genes (5): APLN, CDH5, ICAM2, PROCR, TNFRSF14
Column: 12935_2025_4161_MOESM2_ESM.pdf-2-Unnamed_4

Genes (5): APLNR, CHST4, IFNG, SELE, TNFRSF1A
Column: 12935_2025_4161_MOESM2_ESM.pdf-2-Unnamed_5

Genes (5): B3GNT3, COL11A1, IL17A, SELP, TNFSF14
Column: 12935_2025_4161_MOESM2_ESM.pdf-2-Unnamed_6

Genes (5): BACH2, COL15A1, IL33R, SELPLG, VCAM1
Column: 12935_2025_4161_MOESM2_ESM.pdf-2-Unnamed_7

Genes (5): BST1, FAP, IL33, SIRPA, VWF
Column: 12935_2025_4161_MOESM2_ESM.pdf-2-Unnamed_8

Genes (9): NCAM1, NT5E, PLD4, REG4, SELL, SPARCL1, STMN1, TNF, TUBB
Column: 12935_2025_4161_MOESM2_ESM.pdf-3-Unnamed_0

Genes (9): NCEH1, ORC6, PLEK, RGS1, SLC1A3, SPIB, SYK, TNFRSF13C, TXLNA
Column: 12935_2025_4161_MOESM2_ESM.pdf-3-Unnamed_1

Genes (9): NELL2, P2RX1, PLVAP, RGS5, SMAD3, SPON2, TBX21, TNFRSF17, UBE2C
Column: 12935_2025_4161_MOESM2_ESM.pdf-3-Unnamed_2

Genes (9): NF1, PAX5, PRDX4, RNF43, SOCS1, SSR4, TC2N, TNFRSF1B, VCAN
Column: 12935_2025_4161_MOESM2_ESM.pdf-3-Unnamed_3

Genes (9): NKG7, PDCD1, PRF1, RORC, SOCS2, STAT1, TCF7, TNFRSF9, VEGFA
Column: 12935_2025_4161_MOESM2_ESM.pdf-3-Unnamed_4

Genes (9): NOD1, PDCD1LG2, PSMB10, RUNX3, SOCS3, STAT2, TCL1A, TOX, VSIG4
Column: 12935_2025_4161_MOESM2_ESM.pdf-3-Unnamed_5

Genes (8): NOSIP, PDGFRA, PTEN, S100A9, STAT3, TFF3, TP53, VSIR
Column: 12935_2025_4161_MOESM2_ESM.pdf-3-Unnamed_6

Genes (9): NOTCH1, PGA5, PTGS1, S100B, SOX17, STAT4, TGFB1, TRAT1, XBP1
Column: 12935_2025_4161_MOESM2_ESM.pdf-3-Unnamed_7

Genes (9): NOTCH2, PIK3CA, PTPRC, SAMD3, SOX9, STAT5B, TIGIT, TREM2, ZNF683
Column: 12935_2025_4161_MOESM2_ESM.pdf-3-Unnamed_8

Genes (15): ADAM28, ATM, BANK1, BCL2, CD19, CORO1A, DGKA, IL2RG, JAK3, LTB, PAX5, SELL, STAT1, STAT6, TGFB1
Column: 12935_2025_4161_MOESM2_ESM.pdf-4-Bconv

Genes (14): BACH2, BTLA, CD19, CD79A, CXCL13, FCER2, FCMR, ICOSLG, IFNGR1, IL4R, MS4A1, PAX5, TCL1A, TNFRSF13C
Column: 12935_2025_4161_MOESM2_ESM.pdf-4-FoB

Genes (15): CCR4, CD2, CD247, CD28, CD3D, CD3E, CD4, CTLA4, DGKA, IL7R, LCK, TC2N, TCF7, TIGIT, TRAT1
Column: 12935_2025_4161_MOESM2_ESM.pdf-5-CD4_Tconv

Genes (15): BTLA, CD3D, CD3E, CD40LG, CXCL13, DGKA, GZMK, IL7R, KLRB1, LIF, PDCD1, PTPRC, SLAMF6, TIGIT, TOX
Column: 12935_2025_4161_MOESM2_ESM.pdf-6-Tfh

Genes (15): BCL2, CD247, CSF1, CTLA4, CXCR6, FCRL3, FOXP3, IL12RB2, IL2RA, IL2RB, LTB, RGS1, TIGIT, TNFRSF1B, TNFRSF9
Column: 12935_2025_4161_MOESM2_ESM.pdf-6-Treg

Genes (15): CCL4, CCL5, CCR4, CD2, CD28, CD3E, CD8A, GZMA, GZMK, KLRG1, KLRK1, NKG7, SAMD3, TC2N, TRAT1
Column: 12935_2025_4161_MOESM2_ESM.pdf-7-CD8_T_cell

Genes (9): CD38, DERL3, FKBP11, JCHAIN, MZB1, PRDX4, SDC1, SSR4, XBP1
Column: 12935_2025_4161_MOESM2_ESM.pdf-7-Plasma_cell

Genes (15): APOE, CCL18, CD68, CHIT1, CTSB, CTSD, CTSS, FABP3, ITGAX, MARCO, PLA2G7, S100A9, SIRPA, SPP1, TREM2
Column: 12935_2025_4161_MOESM2_ESM.pdf-8-Macrophage

Genes (15): CCL19, CCR7, CD274, CD80, CD83, CDKN1A, CXCL9, ID2, IDO1, IL15, IRF1, LAMP3, PDCD1LG2, RGS1, ST3GAL6
Column: 12935_2025_4161_MOESM2_ESM.pdf-8-mDC

Genes (15): CCR2, CMKLR1, CXCR3, DERL3, FUT7, GZMB, GZMH, IRF4, IRF8, JCHAIN, LILRA4, MPEG1, P2RX1, PLD4, SELPLG
Column: 12935_2025_4161_MOESM2_ESM.pdf-9-pDC

Genes (11): A2M, CLEC12A, CPA3, GATA2, HPGDS, IL33R, KIT, KLRG1, LIF, MS4A2, P2RX1
Column: 12935_2025_4161_MOESM2_ESM.pdf-9-Mast_cell

Genes (15): ANPEP, CCL14, CCR1, CLEC12A, CXCR1, CXCR2, FCGR2A, FCGR3A, FCGR3B, FGR, G0S2, ITGAX, LILRA5, LILRB2, S100A9
Column: 12935_2025_4161_MOESM2_ESM.pdf-10-Neutrophil

Genes (15): A2M, CCL14, CD34, CDH5, CDKN1A, COL15A1, FLT1, IFITM3, IGFBP7, IL33, LPAR6, PECAM1, PLVAP, SPARCL1, VWF
Column: 12935_2025_4161_MOESM2_ESM.pdf-10-TLS-BEC

Genes (15): ACKR1, ANGPT2, B3GNT3, CCL21, CD34, CDH5, FLT1, ID1, LTBR, PECAM1, SELE, SELP, SPARCL1, TEK, VWF
Column: 12935_2025_4161_MOESM2_ESM.pdf-11-TLS-HEC

Genes (15): A2M, C1R, C1S, CXCL12, DCN, FN1, IGFBP7, IL1R1, LUM, MGP, PDGFRA, SPARCL1, VCAM1, VCAN, VEGFA
Column: 12935_2025_4161_MOESM2_ESM.pdf-11-Fibroblast

Genes (15): CCL20, CCND1, CEACAM6, DMBT1, EPCAM, ERBB2, ERBB3, ICAM1, IL1R1, LAMP3, MET, SDC1, SOCS2, TMPRSS2, XBP1
Column: 12935_2025_4161_MOESM2_ESM.pdf-12-Tumor_cell

Paper: PMC12870244
